Gene lists read by software from the paper's tables and supplementary files (Rummagene). Names were converted to human gene symbols, whatever the organism studied; row order is not kept.

Genes (6): NFKB1, JUN, MYC, TLR5, GAPDH, TLR4
Column: 41551_2024_1318_MOESM1_ESM.pdf-1-Gene

Paper: PMC12176660
